Source: Rummagene, which extracts columns of genes from supplementary tables. Genes are given as human symbols even where the study used another organism, and not in the table's order.

Genes (28): PKP3 NHSL1 TMEM165 PIK3CA H2BW1 CDKN2A PEG3 CHUK ASXL1 ATG4C NOTCH1 RASA1 PTPN14 HRAS PPM1D TRIM67 RPTN CHRNB4 CASP8 EPHA2 PPM1K VEZF1 TP53 ELAVL1 FAT1 AHNAK PDHA2 F2RL1
Column: thnov07p1088.nxml--Gene
Caption: suppressor genes that bear a greater number of inactivating mutations than expected by chance **1**  Genes significantly mutated in OSCC by multiple methodsTP53FAT1EPHA2CDKN2ANOTCH1CASP8HRASCHUKRASA1ELAVL1PIK3CARPTNASXL1AHNAKCHRNB4PEG3NHSL1F2RL1VEZF1PPM1KTRIM67PKP3PDHA2H2BFWTTMEM165PTPN14PPM1DATG4C

Paper: PMC5399578
